Paper: PMC13684296 (part 2 of 2)
Gene lists read by software from the paper's tables and supplementary files (Rummagene). Names were converted to human gene symbols, whatever the organism studied; row order is not kept.

Column: pnas.2613054123.sd02.pdf-43-LHFPL2
Genes (51): ABI3BP, ADD3, BICC1, C1R, C1S, C3, CD248, CD302, CFD, CRABP2, CXCL14, CYP1B1, DCN, DPT, EDNRB, EFEMP1, EGR1, FBLN1, FOS, FOXO3, FXYD6, GEM, GPNMB, GSN, HIC1, IGFBP4, ISLR, ITM2C, JUN, LRP1, LTBP4, MEIS2, NFIA, OLFML3, PDGFRL, PLXDC1, RNASET2, RND3, SCPEP1, SERPINE2, SERPING1, SGCE, SH3KBP1, SH3PXD2B, SOD2, SPON2, SSBP2, SSPN, TMEM98, ZBTB20, ZFP36L2

Column: pnas.2613054123.sd02.pdf-44-FOSB
Genes (50): ANPEP, ARID5B, C12orf57, CCDC80, CHGA, CIRBP, COL15A1, COL6A2, COL6A3, CPE, CPED1, CTSK, CXCL6, EPHX1, FAM184A, FGFR1, FOXP2, IER2, IGFBP6, JUNB, LAMB1, LAPTM4A, LGALS3, LGALS3BP, LMO4, LUM, MDK, MGP, MXRA8, NDRG2, NFIC, NOTCH2, PCOLCE, PGRMC1, PLP1, PNISR, RARRES2, RNF24, RPL13A, RPS27, SERPINF1, SOD3, SPRY1, TCEAL7, TFPI, TNFRSF21, TXNIP, WSB1, ZFP36, ZFP36L1

Column: pnas.2613054123.sd02.pdf-45-MOB3B
Genes (38): ADAM33, ARHGAP24, CCNL1, CD63, CDO1, CEBPB, CEBPD, CFH, CH25H, CKS1B, CLMP, CRISPLD2, CTSF, CYBRD1, DNAJB1, ENPP6, FCGRT, FTL, FUS, HTRA1, KCNMB2, LRRN4CL, MITF, PEBP1, PMP22, RBMS3, RBP1, RPL21, RPL24, RPL35A, RPL37, RPL9, SCN7A, SEMA5A, SNED1, STRA6, ZEB2, ZFHX4

Column: pnas.2613054123.sd02.pdf-46-GRM8
Genes (49): ABCC9, ACHE, ADAP2, ARHGAP15, AVPR1A, CAMK2N1, CBLN4, CCDC102B, CCL19, CCL21, CCL26, CD4, COX4I2, COXFA4L2, CSRNP3, CYGB, DLX5, DMRT3, DPY19L2, EBF2, ECEL1, ENPEP, FAM162B, FJX1, GJC1, GUCY1A2, HIGD1B, HSD11B2, HTR1F, KCNJ8, LIN7A, LPL, LYPD1, LZTS1, MMP9, MUC3A, P2RY14, PAG1, PDE1C, PLPPR4, REM1, RGS5, S1PR3, SCN4B, SLCO1C1, SSTR2, STEAP4, TDO2, TRPC6

Column: pnas.2613054123.sd02.pdf-47-PLXDC1
Genes (49): ADISSP, ANGPT1, ANO1, ARHGAP42, ARHGEF17, ATP1B2, BATF3, CCR10, CDH6, CHN1, COL5A3, CPE, CSPG4, DOCK10, EGFLAM, EPB41L1, EPS8, FAM13C, FOXC2, FOXS1, FRMD3, GPM6B, GUCY1B1, HEYL, ID4, IL34, INPP4B, ISYNA1, ITGA7, LGI4, LHFPL6, MOCS1, MYO1B, NOTCH3, PARM1, PDE1A, PDGFRB, PLCE1, RASL11A, RERG, RNF152, SEPTIN4, SH3RF1, SYNPO2, TBX2, TENT5A, TESC, TMEM74B, TPPP3

Column: pnas.2613054123.sd02.pdf-48-DAAM2
Genes (50): ADAMTS4, ARHGDIB, C11orf96, CD248, CLMN, COL18A1, COL4A1, COL4A2, CPM, CTSC, EDNRA, EFHD1, FAT1, FHL2, FHL5, FILIP1L, GGT5, GJA4, GUCY1A1, GUCY1B1, ITGA1, KCNE4, KLHL23, LINGO1, LURAP1L, NCK2, NDRG2, NEURL1B, NR2F2, OLFML2A, OLFML2B, PDE5A, PDGFA, PHLDA1, PMEPA1, PRKG1, PRR16, PTGIR, RASGRP2, RASL12, RCSD1, SEMA5A, SLC7A2, SLCO3A1, SPECC1, SYTL2, THY1, UACA, VASN, ZEB2

Column: pnas.2613054123.sd02.pdf-49-PLEKHH3
Genes (51): ADGRF5, ANGPT2, ANXA6, APOE, ARPC5, ASAH1, BGN, C1QTNF1, CALD1, CD36, CD44, CHCHD10, CYBA, DKK3, EBF1, FBLIM1, FRZB, FXYD6, GEM, HES4, HOPX, IGFBP7, INAFM1, IRAG1, ITM2C, KIAA0040, LGALS3BP, MAP1B, MCAM, MEF2C, MFGE8, MT2A, MYLK, PCOLCE, PEAK1, PGF, PPP1R12A, PPP1R14A, PTK2, RFTN1, RGS16, SDC2, SEPTIN7, SERPING1, SLC25A5, SOD3, TFPI, TGFB1I1, TGFBI, TIMP1, TINAGL1

Column: pnas.2613054123.sd02.pdf-50-PRRX1
Genes (41): A2M, ACTA2, ADIRF, ARHGAP44, B2M, B3GNT2, C12orf57, C1R, CD63, CHST2, COL6A2, CRIP1, CRISPLD2, CST3, DLC1, HEY2, HLA-B, IFITM3, ITGB1, JAG1, LDHB, MTHFD2, MYADM, MYL9, NCKAP5, NFASC, OAZ2, PDE3A, PLAC9, PTP4A3, RASD2, RNF128, SELENBP1, SEMA5B, SERPINI1, SMOC2, TAGLN, TMEM176A, TNS1, TPM1, TPM2

Column: pnas.2613054123.sd02.pdf-51-CLDN10
Genes (49): ADRA2C, ANK1, ANXA3, ARHGAP4, ARL15, ASRGL1, ATP2A3, ATP6V1C2, BMP6, BMX, C19orf33, CLDN5, CLIC5, DEPP1, DHH, DIPK1B, DKK2, EDN1, EFNB2, EGFL8, ENPP2, FAM124B, FGF18, GCNT2, GJA5, HEY1, IGFBP3, KCNJ2, KCTD12, MECOM, MYO7B, NEBL, NKAIN2, NSG1, PCSK5, PLLP, PRDM16, RNF144B, SEMA3G, SLC45A4, SOX17, SRGN, SSUH2, TM6SF1, TMEM100, TMEM178A, TOX2, TSPAN2, VEGFC

Column: pnas.2613054123.sd02.pdf-52-ATP8A1
Genes (50): ACE, AIF1L, ALPL, AQP7, ATP13A3, CCDC88C, CD83, CLEC14A, CP, CUBN, CXCL2, CXCL3, DLL4, ENPP4, FAM107A, FAM89A, FGF2, GATA2, GFOD1, GIMAP1, GIPC2, GJA4, ICAM2, IRF6, JAG2, KCNN3, LPCAT2, LTBP4, LTC4S, MAST4, MET, MPPED2, MSX1, MYEF2, NHERF2, OCIAD2, PDZD2, PIK3C2B, PKN3, PLPP1, PTPRB, SEL1L3, SLC16A14, SMAD6, STMN1, SYNJ2, TFPI2, THSD7A, TM4SF1, TMC7

Column: pnas.2613054123.sd02.pdf-53-MCTP1
Genes (51): ADAMTS6, ASS1, CD93, CDH5, CX3CL1, DENND11, DGKE, EPHA4, EXOC6, F11R, F8, FBLN5, GCH1, HBEGF, HHEX, HIP1R, ITGA9, ITPRID2, ITSN2, JAG1, KIF26A, LEPR, LMO2, LYL1, MANSC1, MMRN2, MYCT1, NOTCH4, NUDT14, ORAI1, PALMD, PDCD4, PODXL, PPT2, PREX2, RAMP2, RSPO3, RUNDC3B, S1PR1, SAT1, SHE, SIPA1L2, SOS1, SOX13, SOX18, SWAP70, SYT11, THBD, THEM6, TIFA, TUBA4A

Column: pnas.2613054123.sd02.pdf-54-GIMAP4
Genes (51): A2M, ABL2, ADAM15, ADGRF5, BTNL9, C1orf115, C2CD4B, CAV1, CCM2L, CCNYL1, CD58, CDH13, CFAP36, ECSCR, EFNA1, EPAS1, FES, FLT1, FZD6, GIMAP7, GIMAP8, GPIHBP1, GPRIN3, GUCY1A1, ID1, IL33, IL3RA, ITGB4, ITPR2, JAM2, KLF2, MMP28, PECAM1, PELI1, PLCB4, PNP, PREX1, PRKX, PTPRM, RAPGEF5, RHOB, SOX7, SRP14, STC1, STOM, SYNPO, TEK, TIE1, TNFRSF10D, TNFRSF1B, USHBP1

Column: pnas.2613054123.sd02.pdf-55-COBLL1
Genes (42): ADGRL4, AMD1, ATP1A1, ATP1B3, CD9, CPNE2, CRYBG3, CTTNBP2NL, DOCK9, ESAM, FGD5, FLNB, FRMD4B, FRYL, GPR146, HEG1, HPCAL1, HSD17B12, HSPA12B, KLF4, LDLR, LIMCH1, LRP6, LSR, MALL, MAP3K11, MGST2, MIDN, NEDD9, PCDH1, PGRMC2, PIK3R3, PLCG2, PLXNA2, PPA1, RAPGEF1, RASIP1, RGS3, RNASE1, SOCS2, TJP2, UTRN

Column: pnas.2613054123.sd02.pdf-56-MT3
Genes (49): ADM, AK4, ALDOA, BASP1, BCAT1, BNIP3, BNIP3L, CA12, CA9, CDCP1, CPE, DDIT4, EGLN3, EMP3, ENO1, ENO2, ERO1A, FAM162A, GAPDH, GREM1, HILPDA, HMGA2, LDHA, LOX, LOXL2, MME, NDRG1, NRN1, P4HA1, P4HA2, PDLIM4, PGAM1, PGK1, PLOD2, PLP2, PTGES, RFLNB, SCG5, SERPINE1, SLC16A3, SLC2A1, SLC38A5, SMIM3, SPINK1, TGFBI, TMEM158, TMEM45A, TPI1, VEGFA

Column: pnas.2613054123.sd02.pdf-57-RARRES2
Genes (47): ACTG1, ALDOC, ARHGAP22, ARL4C, ASPH, C1S, CD44, CEBPB, COL11A1, COL6A3, COL7A1, COL8A1, CTSB, FGF5, FN1, FTH1, FTL, GBE1, INSIG2, LGALS1, METTL26, MIF, MMP2, MT2A, MXRA7, MYDGF, P4HB, PDPN, PFKP, PKM, PLAUR, PLOD1, POPDC3, PTPRN, RAC2, RPL8, SCD, SEC61G, SPAG4, SPOCD1, SPOCK1, THBS2, TPM2, TREM1, TRIB3, VDAC1, VKORC1

Column: pnas.2613054123.sd02.pdf-58-IGF2BP3
Genes (51): ADGRE1, ADORA2B, ALOX15B, ARLN, ATF5, BEND5, BGN, C5orf46, CCDC85B, CD82, CLEC2B, CLMP, CREB3L1, CSTA, DARS1, DPCD, DPYSL4, EIF4EBP1, ERRFI1, FAH, FBXO32, HCFC1R1, HMGA1, IGF2BP2, IL11, IL32, INHBA, ITGA5, KISS1R, LMAN1, LTBP1, MSANTD3, NMB, NOL3, PDGFC, PERP, PFN2, PGM1, PLIN2, PSAT1, PTK7, RASSF6, RPL22L1, S100A2, SFN, SH3BGRL3, TMEM91, TNFRSF12A, TNNT1, WFDC3, ZIC1

Column: pnas.2613054123.sd02.pdf-59-RPS27L
Genes (46): AEBP1, BRI3, C1R, CALU, CCNI, CD68, CD70, COL5A1, COL6A1, EFEMP2, EIF1, EMILIN1, FHL2, GDNF, GGT1, GJB2, GNA15, IL20RB, LGALS3BP, MLLT11, NPM1, NT5E, NTM, PDK1, PHLDA3, PPFIBP1, PPP1R13L, RGS10, RPL18, RPLP0, S100A4, SH3BP5, SLC16A1, SLC2A5, SLC7A11, SMOC1, SMYD3, SSR3, STN1, TPM4, TUBB, VEGFB, VEPH1, VIM, ZNF395, ZNF804A

Column: pnas.2613054123.sd02.pdf-60-RGS20
Genes (39): AHNAK2, ANGPTL2, ANGPTL4, ASPHD1, CALB2, CERCAM, COL6A2, FIBIN, FKBP10, GALNT5, GLIPR1, GPI, HK2, HS3ST3A1, KCTD11, KDELR1, LARP6, MMP14, MXI1, PCOLCE, PFKFB4, PHGDH, PHPT1, RAB3B, RNF187, RPL18A, RPSA, S100A16, SDC4, SLC39A14, STC2, STEAP1, TCEA1, TP63, TUBB3, UNC5B, VDAC2, WDR54, WNT5A

Column: pnas.2613054123.sd02.pdf-61-RGS5
Genes (50): ADCY4, ADGRF5, ADGRL4, AIF1L, AQP1, ARHGEF15, BTNL9, CD93, CDH5, CLDN5, CLEC14A, COX4I2, COXFA4L2, CYYR1, EFHD1, EMCN, FAM162B, GIMAP1, GIMAP4, GIMAP6, GIMAP7, GJA4, GUCY1A2, HIGD1B, HLA-DMA, ICAM2, ITGA6, KANK3, KCNJ8, MMRN2, MYCT1, NOTCH3, PALMD, PECAM1, PODXL, PPP1R14A, PTPRB, RAMP2, RBP7, RNASE1, ROBO4, S1PR1, SOX17, SRGN, STEAP4, SYNPO2, TIE1, TM4SF1, TMEM88, VWF

Column: pnas.2613054123.sd02.pdf-62-ERG
Genes (51): ABCC9, ADAM15, ADGRG1, APOLD1, CD300LG, CD34, DIPK2B, EFNA1, ESAM, FABP4, FAM107A, FAM110D, FAM13C, FGD5, FLT1, FRMD3, GFOD1, GPIHBP1, GPR146, GPRC5B, HLA-DPA1, HLA-DRB1, IL3RA, ITGA7, JAG2, JAM2, KDR, LMO2, MALL, MAP3K11, MCTP1, MGST2, NEURL1B, NHERF2, NOTCH4, OCIAD2, PLVAP, PNP, PPARG, PRKCH, RAMP3, RASIP1, SOX18, SYNPO, THBD, THSD7A, TINAGL1, TM4SF18, TMEM255B, TSPAN13, TSPAN7

Column: pnas.2613054123.sd02.pdf-63-HBEGF
Genes (51): ABLIM1, ACVRL1, ADIRF, ADISSP, AOC3, AP1S2, BCAM, CALCRL, CASKIN2, CD36, CD40, CDH6, CLIC5, CMIP, DLL4, DOCK9, DUSP6, EBF1, EFNB2, EGFL7, ELMO1, EPS8, FAM167B, FXYD6, GALNT18, GMFG, HHEX, HYAL2, ICA1, LGI4, LIMS2, MECOM, MGLL, MTUS1, NDRG2, NEDD9, NUDT14, PLCB1, PTP4A3, RUNDC3B, SHE, SIPA1L2, SNCG, SNRK, SOCS2, SOX7, STMN1, TNFRSF10D, TNFRSF1B, TNFRSF4, TSPAN14

Column: pnas.2613054123.sd02.pdf-64-LDB2
Genes (50): A2M, ADAMTS9, AFAP1L1, ANKRD29, ARHGEF17, AVPR1A, BCL6B, C1QTNF1, C1orf54, CAV1, CAV2, CDC42EP3, CMTM8, CPM, CRIM1, EDN1, FGD4, FLI1, GATA2, GNAQ, GPR4, GRK5, HEY1, HOPX, HPCAL1, ID1, IGFBP2, INHBB, ITGA1, ITM2A, LPAR6, LPCAT2, MAP1B, MAPK3, MOB2, MSX1, OSTF1, PGF, PIK3R3, PKP4, PREX2, PSMB3, RAPGEF3, RASGRP3, SEC14L1, SGK1, SLCO3A1, SYNGR2, TBX2, TEK

Column: pnas.2613054123.sd02.pdf-65-RPS6KA2
Genes (42): ARHGDIB, ARL15, ATP1B2, AUP1, CAPNS1, CD320, CEP68, CHCHD10, CTSH, DHRS3, ECE1, EGLN1, EIF5A, FLNB, GJC1, HLA-DRA, ISYNA1, MFNG, MYO1B, NDUFV2, NPDC1, NRN1, PCDH1, PCDH17, PGM5, PLEKHG1, PTPRM, PXN, RASL11A, RHOJ, SCARB1, SCARF1, SEC11C, SH2D3C, SIGIRR, SWAP70, TALDO1, TCF7L1, TESC, TPPP3, TSPAN15, VASP

Column: pnas.2613054123.sd02.pdf-66-PKHD1L1
Genes (50): ACKR2, ACKR5, AKAP12, ART4, CAVIN2, CCL21, CD9, CLDN5, DMTN, ECSCR, EFEMP1, EFNA5, FABP4, FABP5, FLT4, GNG11, GPM6A, GYPC, KANK3, KBTBD11, KLHL4, LAPTM5, LYVE1, MMRN1, MPP7, MRC1, NRP2, NTS, PARD6G, PDPN, PGM5, PPFIBP1, PROX1, PTPRE, RAB11A, RAB11FIP1, RELN, S100A10, SCN3B, SEMA3A, SEMA3D, SLC24A1, SNCA, SRGAP3, STAB2, TBX1, TFF3, TFPI, TNFRSF11A, TSPAN5

Column: pnas.2613054123.sd02.pdf-67-TM4SF18
Genes (50): ADGRG3, ANXA2, ARL4A, ATP5F1E, C6orf141, CCND1, CD59, COLEC12, DIPK2B, DOCK5, DSP, EGFL7, ELK3, ENTREP1, F8, FAM174B, FXYD6, GMFG, GRAP, HOMER3, HYAL2, IL7, LIMS1, LMO2, MYZAP, NR2F1, PECAM1, PLIN5, PLSCR4, PPP1R2, PRKCZ, RAMP2, RBP1, REEP1, RHOJ, SCN3A, SCNN1B, SHC1, SLC26A4, SLC38A1, SMAD1, SNCG, STMN1, STON2, STXBP6, TC2N, TIE1, TM4SF1, VPS35L, WFS1

Column: pnas.2613054123.sd02.pdf-68-PCLO
Genes (51): ARHGAP29, ARL6IP1, ASGR1, B3GNT7, BMP2, CDC42EP5, CEACAM1, CHRDL1, CLU, EEIG1, FDPS, FLNC, FOXC2, GFUS, GJC2, GPR146, HHEX, HID1, HLA-E, HS3ST1, JUP, KCNIP1, KLF6, KRT18, LAYN, LYN, MARCKS, MGST2, MSMP, MYCT1, OMG, PCSK6, PDE2A, PDE4B, PEPD, PIK3C2G, POLR2L, PROCR, PTX3, RASGRP3, RASSF9, ROBO4, S100A16, SEMA6A, SIRPA, SLCO2B1, SPTBN1, TIPE3, TMOD1, TNXB, VAV3

Column: pnas.2613054123.sd02.pdf-69-FAM213A
Genes (49): ADAM10, AFAP1L1, ALDH2, ANGPT2, C17orf67, CALCRL, CAVIN2, CD200, CD36, CDH5, CNKSR3, CRACR2B, CRTAC1, CTSZ, DKK3, DLGAP2, EFCC1, FLRT2, FRMD4B, GIMAP4, GUSB, IGF1, ITGA9, ITGB4, MAF, MARCKSL1, NMNAT2, NTAN1, PALD1, PCBD1, PIEZO1, POF1B, PPP1R9A, PRKAR1B, PTPN3, RADIL, RCAN1, RGS16, SLC16A11, SLC45A3, SLPI, SOX18, STOX2, TGFBR2, TMEM255B, TMSB10, UCP2, WARS1, ZDHHC14

Column: pnas.2613054123.sd02.pdf-70-SLC22A23
Genes (41): ABCA4, APBA2, BCHE, BCL7C, BHMT2, BMX, CAV1, CDC25B, CNTNAP3B, DUSP6, ELAPOR2, FCGRT, GCNT2, GIMAP7, GIMAP8, H3-3A, HINT1, IPO11, IRF8, ITGA6, KALRN, KDR, MAN1A1, MAP4K2, MDFIC, MEGF6, NT5E, PGM2L1, PODXL, PRKAA2, SCG3, SMOC1, SYPL1, THBD, TMEM123, TSPAN11, TUBB6, UGP2, VIM, VWF, ZNF467

Column: pnas.2613054123.sd02.pdf-71-MKI67
Genes (50): ANLN, ASPM, AURKB, BIRC5, BUB1, CCNA2, CCNB2, CDC20, CDCA2, CDCA3, CDCA5, CDCA8, CDK1, CENPA, CENPE, CENPF, CEP55, CKAP2L, DEPDC1, DIAPH3, DLGAP5, ESCO2, FGF5, FOXM1, GTSE1, HJURP, HMGA1, HMMR, KIF11, KIF14, KIF20A, KIFC1, MELK, MYBL2, NCAPG, NUF2, NUSAP1, PBK, PKMYT1, PLK1, RRM2, SHCBP1, SKA1, SKA3, SPC24, SPC25, TOP2A, TPX2, TROAP, UBE2C

Column: pnas.2613054123.sd02.pdf-72-CENPM
Genes (51): ARHGAP11A, ASF1B, ATAD2, CCNB1, CDC45, CDCA7, CDKN3, CDT1, CENPH, CENPK, CENPN, CENPU, CENPW, CHEK1, CLSPN, DHFR, DNAJC9, DTYMK, FEN1, GGH, GINS2, H2AZ1, HELLS, HMGN2, KIF20B, KIF23, KIF2C, KIF4A, LMNB1, MAD2L1, MND1, NCAPH, ORC6, PHF19, POC1A, PRC1, PRR11, PTTG1, RAD51AP1, RPL22L1, SMC4, TACC3, TCF19, TK1, TRIP13, TUBA1B, TUBB, TYMS, UBE2T, UHRF1, ZWINT

Column: pnas.2613054123.sd02.pdf-73-ACOT7
Genes (49): ADORA2B, ARHGAP22, ASPH, AURKA, BRCA1, BUB1B, CCDC34, CDC6, CDCA4, CHAF1A, CIP2A, CKAP2, CKS1B, CKS2, DTL, ECT2, EIF4EBP1, FANCI, GAPDH, GNA15, HMGA2, HMGB2, HMGB3, IGF2BP3, KIF15, KNL1, LMNB2, LRR1, MCM10, MCM4, MZT1, NCAPG2, NEIL3, NUDT1, PGAM1, PSMC3IP, RACGAP1, RAN, RFC4, RRM1, SACK1D, SFN, SGO1, SMC2, SPAG5, STMN1, TMEM106C, TMPO, TTK

Column: pnas.2613054123.sd02.pdf-74-DBF4
Genes (48): ARSJ, BARD1, BCL2L12, BRCA2, CD70, CD82, CDCA7L, CENPO, CIT, CKAP4, COQ2, DCBLD2, DYNC2I2, E2F7, GMNN, H2AZ2, IQGAP3, JPT1, KNSTRN, LIG1, MCM2, MCM7, MLLT11, NEK2, NUDT15, OIP5, PAK1, PAQR4, PCLAF, PFN1, POLQ, POPDC3, RAC2, RANBP1, RHNO1, RNASEH2A, RPA3, RTKN2, SAC3D1, SKA2, SLC7A11, TIMELESS, TNFRSF12A, TUBA1C, TUBG1, VEPH1, WDHD1, ZWILCH

Column: pnas.2613054123.sd02.pdf-75-PARPBP
Genes (42): ATAD5, ATIC, B4GALNT1, C11orf24, CA12, CSE1L, CSPG4, DKK1, DNMT1, EMP3, EXO1, EZH2, FAH, FAM111B, FANCA, GINS4, H1-5, HS3ST3A1, IGF2BP2, KCNMA1, LAMB3, LSM4, MME, MXD3, MYBL1, NCAPD2, NDC80, NPM3, PAICS, PCLAF, PFN2, PGP, PPIF, PSAT1, RAD51, RAD54L, RGS20, TEX30, THOP1, WDR76, XRCC2, ZIC1

Column: pnas.2613054123.sd02.pdf-76-TRBV9
Genes (47): ACTB, ACTG2, ALOX5AP, ARHGDIB, ARPC2, BATF, CCL5, CD2, CD3D, CD3E, CD52, CD7, CD8A, CD8B, CMPK2, CNN1, CORO1A, COTL1, COX8A, CSRP1, CTSW, CXCL13, DES, DSTN, DUSP2, FDCSP, GPR25, GZMA, GZMB, GZMH, HCST, IL2RB, KRT86, LCP1, MT-CO1, MYH11, MYL9, NKG7, PFN1, PLN, PPP1R14A, PSMB9, RAC2, SIRPG, SNCG, SNRPG, TPM2

Column: pnas.2613054123.sd02.pdf-77-ADIRF
Genes (49): ACTA2, ACTN4, ANXA6, AOAH, APBB1IP, APOBEC3G, ATG3, BIN1, BMERB1, C12orf75, CCNH, CD6, CD69, COX5A, EVL, FASLG, GFUS, IFNG, IGBP1, ISG20, KLRC1, LAPTM5, LAT, LCK, MRPL20, MT-ATP6, MT-CO2, MX1, NLRC3, PCBP1, PDCD2, PLAAT4, PTPN6, RALY, RAP1B, RBPMS2, RHOH, RUNX3, SAMSN1, SGCA, SH3BP1, SNRNP200, SUB1, TAGLN, TSG101, UCP2, UQCRB, ZNF683, ZYX

Column: pnas.2613054123.sd02.pdf-78-PLP2
Genes (49): AHSA1, AKNA, ATP6V1F, CBLB, CCL3, CCR1, CD3G, CKLF, DBNDD2, DEDD2, DLG3, FHL1, FOXS1, GZMM, IDH2, IFI35, IKZF3, IL17B, ITPA, KGD4, MAPKAPK3, MCM4, MCM5, MIIP, MOB1A, MT-ATP8, MT2A, NPM1, PDCD1, PLAAT3, PTMS, PTOV1, R3HCC1, RANBP1, RASL12, RGS1, RGS19, RLF, SET, SH2D2A, SH3BGRL3, SMC1A, SORBS2, SUCLG1, TMEM14B, TMSB4X, TUFM, UBE2D2, WAS

Column: pnas.2613054123.sd02.pdf-79-BAG1
Genes (51): ARHGDIA, BBLN, CABIN1, CCNK, CD151, CDC42, CETN3, CIB1, COX20, CPSF6, CXCR6, DR1, EIF5A, ELF1, EMC3, GUSB, INF2, JAK1, KIAA0513, LMOD1, LRRC10B, LTA, LY6E, MEAF6, MRPS22, MYOZ1, NHP2, PCP4L1, PGS1, PPP1CA, PRF1, PSMB3, PSMG2, PTPN22, PUF60, RBM23, RNF10, RPA3, SEPTIN1, SEPTIN9, SLA, SOD3, SPN, TAP1, TMEM14A, TMEM160, TNS1, UQCRQ, VAV1, YBX1, ZAP70

Column: pnas.2613054123.sd02.pdf-80-ZNF511
Genes (42): AAMP, ACP1, BNIP1, BRMS1L, CCT3, CKS2, CLIC1, COA4, DRAP1, EIF3G, GAPDH, GINS2, GOLGA7, HELZ2, HMOX2, HSH2D, HSPB6, LTAP1, M6PR, MRPL10, MRPL14, NDUFB11, NRBP1, PGK1, PLAC9, POLR2E, PPIE, PSMB6, QNG1, RNASEH2B, S100A4, SKP2, SNU13, SNX17, SRSF4, STK16, TMEM248, TXLNA, USP18, YWHAE, ZC3HAV1, ZNF408

Column: pnas.2613054123.sd02.pdf-81-ADM
Genes (48): ABCA8, ADH1B, ALPL, ANGPTL4, ARID5B, BTNL9, C3, CCN1, CCN5, CD36, CFD, CHRDL1, CTSL, CXCL12, DPT, EFEMP1, EGFR, FABP4, FBLN5, FGF7, GABARAPL1, GPX3, GREM1, HSPB6, IGF1, IGSF10, MGST1, MRPS6, MTCH1, NGFR, PDGFD, PTGDS, PTN, PTX3, RASD1, SELENOP, SERPINB2, SLC5A3, SLIT3, SMOC1, SMOC2, SOD3, SRGN, SRPX, SVEP1, TNC, VCAM1, VEGFD

Column: pnas.2613054123.sd02.pdf-82-ABCA10
Genes (46): ABCA9, ACSL1, ADAMTS1, APOD, CCL2, CLDN11, CNTFR, COL4A1, CXCL14, DCN, DEPP1, DNAJC6, DTWD1, ERRFI1, FHL2, FMO1, GJA4, GLUL, GPC3, GSR, ID1, ITIH5, KCTD16, LDAF1, LIMCH1, LTBP2, MAP1LC3C, MFAP4, MGP, NABP1, NECAB1, NNMT, OLFML3, PCDH18, PEX19, PODXL, RAMP2, RBMS1, RBP7, RFK, SH3D19, SPART, SWAP70, TGFBR3, TPST1, USP53

Column: pnas.2613054123.sd02.pdf-83-FHL1
Genes (49): ADAM15, AKR1C2, AMOTL2, BMPER, C16orf89, C1RL, C1orf122, CDH5, CDKN1C, CNTNAP2, CSF1, CSTF1, CYB5A, DCAF8, DEPP1, DEPTOR, EGFL7, ELN, FKBP5, FXYD1, GADD45B, GFRA1, GMPR, GSTK1, GULP1, IL33, ISLR, KITLG, LANCL2, LMO3, LRRC58, MLXIPL, NDUFB5, PLPP1, PPT2, PRRC2A, PTPRS, RARRES2, RDH14, REV3L, RNASEH2C, SIL1, SNX11, STMN1, TMEM64, TNXB, TSN, UGDH, ZC3H7A

Column: pnas.2613054123.sd02.pdf-84-CLIP3
Genes (40): ACTR10, AEBP1, ALDH1A1, ATP13A3, ATP6V1F, BNIP3L, C1S, CCNA1, CD59, CHCHD1, CLEC14A, CPXM1, CREG1, DHRS3, DNAH9, EOGT, FYTTD1, GAS6, GNRH2, LAMA4, LHFPL6, LRRC37A, LRRC57, MAP7D3, MEAK7, MEST, MIXL1, MMP21, PCDHGA4, PLIN1, PMM2, PRNP, PTGER4, SHBG, SKA3, TMEM147, TXNIP, WFS1, ZIM2, ZNF761

Column: pnas.2613054123.sd02.pdf-85-TF
Genes (36): ADAM32, AK5, ATAD3C, CBARP, CCDC39, CHADL, CHN2, CLCN2, CPZ, CYP1A1, DDX43, ELMO3, EYA2, FANCD2, IGLL5, IRF4, KCP, MBOAT1, MKX, MYH14, MYL4, NT5M, PLXNA4, POU2AF2, POU5F1, PPP1R1A, PRC1, RPA4, SARDH, STBD1, TMEM198, TTC36, WDFY4, WNK2, ZNF222, ZNF229
